Paper: PMC5896174 (part 3 of 6)
Source: Rummagene, which extracts columns of genes from supplementary tables. Genes are given as human symbols even where the study used another organism, and not in the table's order.

Column: mmc4.xlsx-Table_S4-Unnamed_43
Genes (113): ABCF2, ACKR4, ACP3, ACSL4, ADA2, AGPAT1, AMH, ANKDD1A, ANOS1, APBB3, ARHGAP18, ARID5B, ARL3, ARSD, ARTN, ATAD5, ATG13, ATG16L2, ATN1, BANK1, BBS1, BBS7, BMP4, BTG2, BTN3A2, CATSPER1, CBX7, CCL23, CD164, CD4, CDS1, CLEC3B, COG5, COL9A2, COPZ2, CPEB3, CTNNBIP1, CTSF, CXCR2, CYP1B1, DEDD, DICER1, DNM1, DRC9, DUSP18, DUSP8, EMC10, EPAS1, EPHB1, FAM193B, FAM78A, FCGR1A, FGFRL1, FIG4, FILIP1L, FLNA, FOSL1, FOXD4, FZD6, GAS7, GOLGA4, GOLM2, GTPBP2, HECTD3, ID1, IDNK, IKZF4, IL1B, ING4, ITGAM, KDELR3, LMBR1L, LMO2, LTC4S, MAMDC4, MAPK7, MDK, MVP, MYO1F, MYOZ1, NDUFAF3, NIN, NLRX1, NME8, NT5E, ORAI3, PHLPP1, PLA2G15, PLEKHH1, PLPBP, PRRG4, PTPN9, PYGL, RAP2C, RNF19B, SEMA4B, SFI1, SKIDA1, SLA, SLPI, SMAD3, SMAD5, SPACA9, SSBP3, TAPBPL, TGFBI, TRIM69, VIPAS39, VIT, VPS52, VPS9D1, YPEL3, ZNF385A

Column: mmc4.xlsx-Table_S4-Unnamed_44
Genes (148): AFF1, AGFG1, AGPAT2, ALDH1A1, ALKAL1, AMD1, ANAPC1, ANKLE1, ANKRD46, ARHGAP30, ATF2, BAG4, BCLAF1, BRCA1, BRI3BP, BRMS1L, CAPRIN1, CCDC137, CCNT1, CCT7, CDK5RAP3, CDV3, CHRNA5, CHSY3, CKAP5, CNKSR3, CNN3, CNOT9, CTNNB1, CTXN1, CUL4B, DDX17, DHX9, DLL1, DNAJC11, DPM2, DPP7, DZIP1, EBF3, EHMT1, EOLA1, ERBIN, F3, FAF1, FAM156B, FAM81A, FAM91A1, FARSA, FASTK, FASTKD4, FBXL17, GALR2, GAS6, GDF11, GET4, GOLIM4, H2BC18, HLTF, HM13, HNRNPM, HOXA9, HSPBP1, IKZF1, IL6R, ILF3, ITPKA, ITPRIPL2, IVD, KIF23, KNL1, LARP1B, MATK, MBTPS2, MCCC2, MCM7, MRAS, MRPS12, NCAPH2, NEDD1, NEK7, NFAT5, NFYA, NME1, NOC4L, NUP35, NUP37, OTX1, PAK2, PALM, PARVB, PDE7A, PHKB, PIM3, PNMA3, PPP4R2, PPP4R3A, PRKAR1B, PRKDC, PRPF6, PTPRC, QKI, RAB3IL1, RAD21, RASSF1, RBM12, RCC1L, RHPN2, RNF19A, RNPS1, RPL13, RPS26, RTL3, SAMHD1, SAR1B, SBNO1, SDHA, SEC22C, SEH1L, SEPTIN3, SLC16A10, SLC39A6, SNN, SON, SOX18, STAR, SUSD3, TBC1D23, THAP7, TMEM259, TMTC2, TOP1MT, TPST2, TRAPPC2, TRPM7, TUBB, TUBG1, UBE2I, USP22, USP32, WASHC2C, WDR43, WRNIP1, WSB1, WWC1, YTHDC1, ZNF3, ZNF326, ZNF644

Column: mmc4.xlsx-Table_S4-Unnamed_45
Genes (291): ABCB4, ACKR4, ACOX2, ACP3, ACSF2, ADA2, ADCY6, AGPAT1, ALOX5, ALOX5AP, ANKRD33, ANOS1, ANPEP, ANXA1, AP1S2, APBB3, APOBEC3C, APOBEC3G, APOBR, ARHGAP25, ARID5B, ARPP19, ARTN, ASF1B, ATAD5, ATG16L2, ATG9A, ATN1, ATP13A2, ATP6V1C2, ATP7A, B3GAT3, BCR, BIN1, BTG2, C1RL, CA11, CACNA2D3, CARD6, CARM1, CATSPER1, CC2D1A, CCDC88B, CCL2, CCL20, CCL3L3, CCR1, CD209, CD244, CD300A, CD300C, CD300LF, CD36, CD4, CD53, CD74, CD93, CDA, CEMIP2, CHI3L1, CHPF2, CHST3, CLEC3B, COG5, COL15A1, COL9A2, COPZ2, CPD, CRELD1, CROT, CTSH, CTSS, CX3CR1, CXCL16, CYBB, CYFIP1, CYP1B1, CYP27A1, CYSTM1, DCBLD2, DCTN1, DENND1C, DIRAS1, DNAJB2, DNASE2, DNM1, DOCK6, ELL2, EMC10, EOMES, ERLIN2, FAM193B, FAM20C, FAM241B, FAR1, FCER1G, FCHO1, FERMT3, FGR, FIG4, FILIP1L, FOSL1, FOXD4, FOXL2, FURIN, GAA, GAS7, GLIPR1, GLIPR2, GNG7, GPNMB, GPSM3, GTPBP2, HBEGF, HECTD3, HEXA, HGD, HIPK2, HLA-DMA, HLA-DRB1, HLCS, HMOX1, HP, HSD11B1, HYDIN, ICOSLG, IDNK, IER5L, IFI27L2, IFI35, IFNAR1, IGFLR1, IKZF4, IL1B, IL27RA, IQGAP2, ITGAL, ITGAM, ITPK1, KCND1, KCNMB1, KCTD12, KDELR1, KIAA0319L, KIFC3, LAT, LMNA, LY86, MAFB, MAMDC4, MAN1C1, MAPK7, MDK, MGAT1, MKNK2, MLXIPL, MOV10, MSC, MT1A, MT2A, MVP, MYL9, MYO1F, MYOZ1, NCF2, NCOR2, NDUFAF3, NFE2L1, NFKB1, NLRX1, NME8, NOS3, NPTX1, NQO1, NRGN, NRM, NT5E, OLIG1, ORAI3, OSGIN1, P2RY6, PANX2, PAPSS1, PAQR6, PCBP4, PCED1B, PCOLCE2, PDE1B, PHACTR1, PIMREG, PIR, PITPNC1, PKM, PLA2G15, PLCB2, PLEKHA4, PLEKHG2, PLS1, PNPLA2, POGLUT3, POLD4, PPP1R26, PRAM1, PRDM1, PRRG4, PSMB9, PSTPIP1, PTGS1, PTMS, PYGL, PYROXD2, RAB11FIP1, RAB31, RENBP, RPS6KA3, RTN2, S100A11, SAMD4B, SCAF1, SCAMP5, SCYL1, SDC4, SDSL, SEMA3A, SEMA4B, SETBP1, SFXN5, SHKBP1, SIN3B, SIRT5, SLA, SLC15A3, SLC23A2, SLC38A7, SLC67A1, SLC7A7, SLPI, SMPD1, SORT1, SOX13, SPTAN1, SQSTM1, SSBP3, ST14, STRN4, SUCNR1, SUN2, SURF4, TAPBPL, TBC1D13, TERF2IP, TFE3, TGFBI, TMEM143, TMEM250, TMEM33, TMEM59, TMEM63A, TMTC1, TNFAIP2, TNFSF13B, TP53INP2, TPP1, TREM2, TRIM69, TSPAN10, TSPAN14, TUBA4A, TYRO3, UBE2S, ULBP2, VAC14, VCX, VIPAS39, VIT, VPS4A, VPS9D1, WDR81, WIPF1, WIPI1, WLS, WWC3, YPEL3, ZBTB34, ZCCHC24, ZER1, ZFPL1, ZMYND12, ZNF384, ZNF385A, ZNF688

Column: mmc4.xlsx-Table_S4-Unnamed_46
Genes (391): AASDHPPT, ABCB10, ABCC4, ABHD17B, ACBD5, ACSL3, ACTG1, ADGRA3, ADSS2, AFF1, AGAP4, AGFG1, AGPAT2, AIDA, AIFM1, AKAP9, AKIRIN1, ALG1, ALG11, AMD1, ANAPC1, ANKRD17, ANKRD36, ANKRD36B, ANKRD46, APP, AR, ARHGAP11A, ARID4B, ARL4A, ARMC10, ARMC8, ARRDC4, ASB3, ATAD3B, ATF4, ATP13A3, ATRX, AZIN1, B3GNT2, BAG4, BCAP29, BDP1, BMP2K, BMP8B, BRMS1L, BROX, BTBD1, C9orf85, CACUL1, CAPRIN1, CARNMT1, CASP8, CCDC137, CCM2, CCNC, CCT6A, CCT7, CD44, CDC42SE2, CDK10, CDK5RAP3, CDK6, CDK8, CDKAL1, CDKN2C, CDV3, CELF2, CEP120, CEP43, CEPT1, CHMP6, CKAP5, CLBA1, CLEC2D, CLK1, CLK3, CNN2, CNOT9, COQ6, CPEB4, CRCP, CRK, CSDE1, CSE1L, CSGALNACT2, CTBP1, CTBP2, CTDSP1, CTDSPL2, CTNNB1, CTXN1, CUL4B, CXCR4, DAP3, DBR1, DCAF6, DDB1, DDX17, DHFR, DHX40, DHX9, DNAJB14, DNAJC11, DONSON, DPAGT1, DPH2, DPM2, DPP7, DPY19L3, DUSP6, DYRK1A, ECD, ECT2, EHMT1, EIF4H, ELF2, ELMO2, ERCC8, ERI2, EZH2, FAF1, FAM156B, FAM81A, FAM86B1, FAM91A1, FASTK, FASTKD4, FBXL17, FBXO7, FIGNL1, FOXP2, GALK2, GAR1, GART, GAS6, GET4, GFM2, GK, GLCCI1, GLUL, GNA12, GPHN, GPHRB, GRB2, GTF2I, H2BC18, HACD3, HAT1, HDLBP, HIF1A, HLTF, HM13, HMBS, HNRNPA1, HNRNPM, HOXA9, HSF1, HSPBP1, HSPD1, IFT38, IFT81, IKZF1, IKZF5, IL6R, ILF3, ING5, IQCK, IREB2, ITPRIPL2, JAK1, KIAA0930, KIAA1143, KIF5B, KITLG, KLF10, KMT5B, KNL1, KYAT3, LARP1B, LBR, LIN52, LIN7C, LMAN1, LMBRD2, LRIF1, LRRC40, LSM12, LY75, LYPLA1, LYST, MAEA, MAGED2, MANEA, MAP4K3, MAPK14, MAPKAP1, MARCHF3, MAT2B, MATK, MATR3, MAX, MCCC2, MCL1, MCM7, MCRS1, MDFIC, MDM4, MDN1, MED27, MEST, MGAT4B, MIMS1, MLC1, MOCS2, MOK, MORC3, MRAS, MRPL30, MSRB3, NAMPT, NANP, NEDD1, NEK7, NFAT5, NFS1, NFYA, NID1, NIPA2, NOC4L, NOMO3, NPEPPS, NSF, NUP37, NUP50, NUS1, ONECUT2, OPN3, OTX1, OXCT2, PAK2, PARVB, PCGF6, PCNA, PDE7A, PDXDC1, PEDS1, PHC3, PIAS2, PIGW, PIK3C2A, PIM3, PKP4, PLEKHB2, PNMA3, POLR2M, PPHLN1, PPM1G, PPP2CB, PPP2R2D, PPP2R5C, PPP2R5D, PPP4R2, PRIM2, PRKDC, PRMT2, PRPF6, PRSS12, PSEN1, PSMC4, PTPRC, QKI, RAB28, RABL3, RAD21, RAP1GDS1, RASSF1, RB1, RBBP8, RBM12, RBPJ, RCC1L, REEP3, RFC3, RIF1, RIOK1, RIOX2, RNF11, RNF19A, RNF6, RNPS1, RPL17, RPS6KA3, SAMHD1, SAR1B, SBNO1, SCAF11, SCAMP1, SCP2, SDHA, SEC23A, SEC24B, SERPINB2, SETD3, SF3B1, SIKE1, SKP2, SLC25A24, SLC25A36, SLC25A40, SLC35F1, SLC39A9, SLTM, SMC4, SNX12, SNX5, SON, SORD, SPAG9, SQLE, SREK1IP1, SRP9, STARD7, STOM, SWAP70, SYNRG, SYPL1, TASL, TBC1D23, TBC1D5, TCAIM, TCEA1, TCEAL1, TCP1, TEX15, TFG, THAP4, TMEM168, TMEM170A, TMEM259, TMEM38B, TMEM64, TNPO1, TOP1, TOP1MT, TPM3, TRAPPC13, TRAPPC2, TRIM13, TRIM14, TRIM61, TRPM7, TSC22D1, TUBB, TUBB6, TUBG1, TVP23B, TVP23C, TXLNG, TXNDC5, UGP2, UQCC1, USP22, USP32, USP4, VIRMA, VPS13B, VPS13C, WAC, WASHC2C, WDHD1, WDR1, WDR43, WDR5, WRNIP1, YME1L1, YTHDC1, YWHAE, YWHAZ, ZC3HAV1, ZMYM5, ZNF124, ZNF274, ZNF286A, ZNF292, ZNF3, ZNF326, ZNF644, ZRANB1, ZWILCH, ZWINT

Column: mmc4.xlsx-Table_S4-Unnamed_47
Genes (265): AAAS, ABCB4, ABCF2, ACKR4, ACOX2, ACP3, AGO1, AGPAT1, AGTRAP, AKNA, AKR1C3, AMER1, AMH, ANKRD39, ARCN1, ARHGAP18, ARHGEF10, ARHGEF16, ASF1B, ATAD5, ATN1, ATP13A2, AUNIP, B3GAT3, B4GALT2, BAIAP2, BRD4, CALHM6, CAMTA1, CAPN15, CARM1, CASP7, CC2D1A, CCDC124, CCDC77, CCL2, CCL3L3, CCND1, CDC25A, CDC45, CDC6, CEP250, CEP72, CHD7, CHERP, CINP, CIZ1, CKAP4, CLUH, COG5, CSE1L, CSNK1G1, CYBB, DBF4B, DCTN1, DERL2, DIRAS1, DMWD, DNPH1, DOHH, DOT1L, DSCC1, DUSP2, DUSP4, DUSP5, EGR1, ELAC2, ELMO3, EMG1, EOMES, EPHB1, ETV4, ETV5, FABP5, FAM193B, FAM78A, FBXO6, FCGR1A, FCHO1, FGFRL1, FLOT1, FNIP2, FOSL1, FOXC1, FOXM1, FZD9, GATA2, GATAD2A, GIT1, GLYCTK, GNPNAT1, GPRIN1, H2AC8, H2AX, H2BC9, H3C3, HAUS7, HAUS8, HBEGF, HECTD3, HIP1R, HIPK2, HK2, HRAS, HRH1, HSD11B1, ICOSLG, IKBKE, IL1B, INF2, ITGA5, ITGB5, KCND1, KCNN4, KIFC3, KLHL21, LARS2, LATS2, LDLRAP1, LGALS9, LRFN3, LRP8, LRRC59, MACIR, MAMDC4, MARCKSL1, MCM2, MCM5, MEX3D, MFSD12, MFSD2A, MICB, MLXIPL, MND1, MPRIP, MRPL4, MT1G, MTFP1, MTHFD1L, MYBBP1A, NCDN, NCS1, NDST1, NFIC, NFIX, NFKBIB, NPTX1, NQO2, NRAS, NRGN, NRM, NSD1, NT5DC2, NT5E, NUDT8, OCRL, OLIG2, OSGIN1, PAK4, PARD6G, PERP, PGBD5, PHF19, PI4K2A, PIM3, PKM, PKMYT1, PLEKHB2, PLP2, PLS1, PLXNA1, POC1A, POLR3D, PPME1, PPP1R14A, PPP1R18, PPP6R1, PRIM2, PRR22, PTPRE, PVR, PYGL, PYROXD2, RAD54L, RECQL4, RFC2, RFC3, RHOBTB3, RMI2, RNASEH2A, RPS6KA3, RRP12, SAMD1, SAMD4B, SAPCD2, SART3, SBNO2, SCAF1, SDC4, SEMA4B, SETD1B, SFI1, SFXN2, SH2B3, SH2D4A, SIGMAR1, SLA, SLC17A9, SLC25A22, SLC2A1, SLC35C1, SLC38A7, SLC39A3, SLC43A3, SLC45A3, SLC4A11, SLCO4A1, SMARCC2, SORT1, SPATA2, SPRED2, SPRY2, SRM, SRSF7, SRXN1, SSBP3, STAMBPL1, STRN4, SUCNR1, SYNPO2, TAF6, TAOK2, TBC1D1, TBC1D10B, TBCD, TBX2, THBD, TICRR, TMEM121B, TMEM250, TMEM63A, TNFRSF10A, TONSL, TRIB1, TRMT44, TRMU, TTI1, TTLL4, TYRO3, UBALD1, UBE2O, UBE2S, UNKL, UTP11, VASP, VIPAS39, WDR3, WDR4, WDR45, WDR62, XRCC3, ZCCHC24, ZNF384, ZNF574, ZNRF3

Column: mmc4.xlsx-Table_S4-Unnamed_48
Genes (299): AAK1, ABHD17B, ABTB1, ACAP2, ACBD5, ACOT2, ACSL3, ACTG1, ADA2, ADAMTSL4, ADCY4, AFF1, AFF2, AGAP4, AGFG1, AGPAT2, AIDA, AIF1, AIFM1, AKAP9, AKIRIN1, AMACR, ANKRD36B, ANKRD46, APP, ARHGAP30, ARID4A, ARID4B, ARMC10, ARMCX1, ARSD, ASB3, ATF2, ATP13A3, ATP8B4, ATRX, B3GNT2, BBS10, BIRC2, BLNK, BMP2K, BNIP3L, BROX, BTBD1, C1RL, CACNA1E, CAPRIN1, CAPS, CASP8, CASP9, CCDC136, CCDC9B, CCNC, CCNYL1, CD68, CDC42SE2, CDK5RAP3, CDKN2C, CELF2, CES1, CHMP6, CLEC2D, CLK3, CLSTN1, CNN2, CNR1, CRTAP, CSDE1, CSGALNACT2, CTBP1, CTNNB1, CTSO, CUL4B, CYSLTR1, DBP, DBR1, DCAF6, DDX17, DEPTOR, DHX40, DHX9, DMXL2, DNAJC5B, DPP7, DPY19L3, EIF4H, ERBIN, ERLIN2, F8A3, FAF1, FAM135A, FAM156B, FAM91A1, FASTK, FBXO7, FCGR2A, FLT3, FOXP2, GALK2, GALNT12, GAS6, GFM2, GGT1, GOLM2, GPR162, GPR183, GRB2, GRN, GTF2I, H2BC18, HIF1A, HLA-DMA, HM13, HNMT, HNRNPM, HOXA10, HOXA9, HPCAL1, IKZF1, IL6R, ILF3, IREB2, ITPR1, ITPRIPL2, JAK1, KCNMB1, KIAA0930, KITLG, KLHDC1, KLK10, KMT2C, LAIR2, LAMP5, LARP1B, LGALS8, LRIF1, LRRC37A, LTC4S, LY75, MAEA, MAGED2, MAN1A1, MAP4K3, MAPK14, MARCHF3, MBP, MCCC2, MCL1, MCRS1, MDFIC, MDM4, MGAT4B, MLC1, MOCS2, MORC3, MS4A3, MS4A6A, MSMO1, MSRB3, MST1, MXD4, NAP1L3, NBPF14, NCAM2, NEK7, NEK8, NFAT5, NFYA, NOMO3, NOTCH2, NPEPPS, NR1D2, NREP, NSF, OTULINL, OTX1, PDCD4, PDE7A, PDPK1, PDXDC1, PHKB, PIK3C2A, PKIB, PKP4, PLA2G4C, PLXDC2, POLR2M, PPFIBP1, PPP2R2D, PPP2R5C, PPP2R5D, PPP4R2, PPP4R3A, PRKDC, PRPF6, PRSS12, PSEN1, PTGDS, PTGS1, PTPRC, QKI, RABAC1, RAD21, RAP1GAP, RASSF1, RBM12, RCC1L, REEP3, RET, RNF11, RNF130, RNF135, RNF19A, RNPC3, ROS1, RPS6KA3, RSPO1, RSRP1, S100A13, SAMHD1, SAMTOR, SBNO1, SCAF11, SCAMP1, SCNN1D, SCP2, SCUBE1, SEC22C, SEC24B, SERPINB2, SETDB2, SF3B1, SIGIRR, SLC25A20, SLC25A24, SLC29A4, SLC39A6, SLC39A9, SLC44A1, SLC67A1, SLX4IP, SMARCD3, SMIM14, SNAP23, SON, SPAG9, SPTLC1, ST3GAL1, SYNRG, TAPBP, TASL, TBC1D2, TBC1D23, TCEA1, TCEAL1, TCP1, TFG, TIA1, TMED4, TMEM168, TMEM170A, TMEM259, TMEM260, TMF1, TMT1B, TNPO1, TOP1MT, TOR2A, TPM3, TRPM7, TSC22D1, TUBB6, TWF1, TXK, UBL7, UNC93B1, USP32, USP4, VHL, VPS13B, VPS13C, VWA5A, WAC, WDR1, WSB1, XYLT1, YTHDC1, YWHAZ, ZC3HAV1, ZCCHC7, ZFP14, ZNF124, ZNF254, ZNF292, ZNF3, ZNF429, ZNF467, ZNF644, ZRANB2

Column: mmc4.xlsx-Table_S4-Unnamed_49
Genes (209): ACSL1, ACSL4, ACTR3, ADSS2, AFTPH, AGL, AGPAT5, ALOX5, AMY1B, ANKDD1A, ANXA2, AP1AR, AP1S2, AP4E1, ARFIP1, ARHGAP18, ARRDC3, B3GNT5, BPNT2, BTF3L4, BUB3, C6orf120, CAND1, CAPZA1, CAST, CCL2, CCL3L3, CCNDBP1, CCZ1, CD164, CD36, CD53, CDC42EP3, CDC5L, CDKN1A, CEP57, CES1, CHAC2, CHI3L1, CHMP5, CLTC, CNOT8, COPS2, CSGALNACT2, CSNK1G1, CUTA, CYBB, CYRIB, DDX60, DENND6A, DHFR, DNAJC1, DOCK10, DTX3L, EAF1, EGR1, EIF1AX, ELMO1, EVI2A, FABP5, FBXO4, FGFR1OP2, FNIP2, FOS, FTH1, FZD6, GADD45A, GAS7, GCLC, GNA14, GNAQ, GNB4, GNG10, GPNMB, GTF2H1, HAT1, HHEX, HIGD1A, HLA-C, HMOX1, HNRNPA3, HNRNPL, HOXA10, HS2ST1, HSD11B1, HSD17B11, HSPA4, IER3IP1, IFNAR1, IL1B, ITGAM, KATNBL1, KLF10, KLHL2, KPNA2, KPNA3, KYAT3, LEPROTL1, LGALS3, LMNB1, LSM6, LTAP1, LYSMD3, MACROH2A1, MAFB, MALT1, MBP, MCTS1, ME1, MEX3C, MLKL, MOB4, MRPL20, MRPL45, MRPL47, MTM1, MZT1, NAP1L1, NCF1, NDC80, NFYC, NIPSNAP3A, NMD3, NME8, NQO1, NT5E, NUCKS1, NUF2, NUP54, OBI1, OSBPL8, OSGIN1, OTUD1, PABIR2, PARP8, PAXBP1, PDCD10, PDLIM7, PGAM4, PGM2, PIK3AP1, PIK3CG, PLEKHA4, PLS1, PLSCR1, POLD1, POLH, POLR2K, PPIAL4A, PRDM1, PTGES3, PTMA, PTP4A1, RAB11FIP1, RBM47, RCBTB2, REV3L, RFC2, RPL23, RPL27A, RPL7, RPLP1, RPS6KA3, SBDS, SEC24D, SEPTIN7, SGK1, SGPP1, SLC35F1, SMN1, SNAP23, SNRPN, SPRY2, SRSF10, SRSF11, STAM2, STARD3NL, SUCNR1, SUMO2, SYAP1, TAF9, TAP1, TCP1, THBD, THOC3, THOC7, THUMPD1, TMEM167A, TMEM45A, TNFRSF10B, TNFRSF1B, TPST2, TRIM36, TUBGCP3, TXNL1, UBASH3B, UHMK1, UQCRH, USP33, UTP11, VAPA, VPS50, WIPF1, WLS, WSB1, WSB2, WTAP, YIPF5, ZNHIT3

Column: mmc4.xlsx-Table_S4-Unnamed_50
Genes (79): ABCA3, ABTB2, ADA, ADAT3, AFF2, ANKRD55, AP5S1, C1QTNF6, C6orf52, CCDC171, CD19, CDH2, CEACAM6, CELSR3, CHPF, CHSY3, CIB3, CLSTN2, CNOT12, COLGALT2, CREB3L3, CSPG5, CYP46A1, DHCR7, DHRS12, DNAAF19, DRAM1, EBF3, ECHDC3, FUZ, GLS, GPA33, HES4, HSF2BP, ITGB1BP1, IVD, KHDRBS3, KPNA5, LAMP5, LDHD, LSS, MC1R, MPO, MRPL21, NEURL4, NMNAT3, NUDT8, NUP37, OGDHL, OTX1, OXCT2, PARP16, PDGFRB, PDXK, PHF7, PPP1R3F, PPT2, RAVER2, RECQL5, REX1BD, RFX2, RGCC, RNF19A, SLC17A9, SLC38A12, SLC39A4, SLC51A, SMC1A, SPG7, SUSD3, TENT5C, THAP6, THBS4, TIMM13, TMEM64, TRIM14, USP32, ZBTB16, ZNF574

Column: mmc4.xlsx-Table_S4-Unnamed_51
Genes (221): ABHD17B, ACTG1, ACTR3, ADD3, ADK, AFTPH, AK4, ALOX5, AMMECR1, AMY1B, ANKRD33, AP4E1, ARHGAP18, ATP1B3, ATP6V1G1, B3GNT5, BLVRB, BNIP3L, C6orf120, CAPN7, CAPZA1, CAST, CBX1, CCDC25, CCDC51, CCNDBP1, CCZ1, CD164, CD2AP, CD36, CDC42EP3, CDS1, CENPW, CEP57, CES1, CHAC2, CILK1, CLTC, COPS2, CSNK1G1, CUTA, CYBB, CYP1B1, CYP51A1, CYRIB, DCAF12L1, DENND6A, DHFR, DISC1, DNAJB14, DNAJC1, DUT, DYNLRB1, DYRK2, E2F1, EAF1, EIF1AX, EOGT, ERGIC2, EVI2A, F11R, FABP5, FAM162A, FAR1, FGFR1OP2, FLI1, FNDC3A, FNIP2, FOS, FRY, FYTTD1, FZD6, GALNT1, GNB4, GNG10, GOLGB1, GTF2H1, HACD4, HAT1, HAUS2, HLA-C, HMGB3, HMGN3, HMOX1, HNRNPA3, HNRNPL, HS2ST1, HSD17B11, HSPA4, ICA1L, IDH3A, IER3IP1, IFT25, IL1B, ITGB1, ITPR3, KATNBL1, KPNA2, KYAT3, LBR, LGALS3, LMNB1, LSM6, LYPLA1, LYSMD3, MAP3K5, MCTS1, MDK, MED13L, METTL21A, MITF, MRPL47, MSTO1, MZT1, NADK2, NAP1L1, NAPSA, NLK, NMD3, NPTX1, NR2C1, NUCKS1, NUF2, NUP54, NXT2, OFD1, OSBPL8, PABIR2, PABPC3, PARP8, PAXBP1, PBLD, PCMTD1, PDE8A, PERP, PICALM, PIK3AP1, PIP4K2B, PKN2, PMS1, POLD1, POLH, POLR2K, PPIAL4A, PRDM1, PTGES3, PTMA, PYGL, RABGAP1L, RBM47, RBM7, RCBTB2, REV3L, RNASEH2B, RNF213, RPL14, RPL23, RPL27A, RPL7, RPLP1, RPS23, RPS6KA3, RYK, SACM1L, SBDS, SEPTIN11, SEPTIN7, SERINC3, SETBP1, SLC25A34, SLC5A8, SMN1, SNAP23, SNAPIN, SNRPN, SNX4, SRSF10, SRSF11, SSR3, STARD3NL, SUCNR1, SUMO2, SYNJ2BP, SYNPO2, TAF9, TCP1, TDRD1, THOC3, THUMPD1, TMEM167A, TOGARAM1, TPBG, TRIM36, TXNL1, UBE2D2, UHMK1, UQCRH, USP33, USP49, UTP11, VAPA, VPS50, WIPF1, WNK4, WSB1, WSB2, WTAP, YES1, YIPF5, YWHAG, ZBTB2, ZBTB44, ZNF12, ZNF223, ZNF268, ZNF551, ZNF600, ZNF658, ZNF75A, ZNF786, ZNF93

Column: mmc4.xlsx-Table_S4-Unnamed_52
Genes (51): ADAMTSL4, ALDH1A1, ANKRD46, ANKRD55, ARHGAP39, ASGR1, BRMS1L, CCL3, CHPF, CHSY3, CKAP4, CSE1L, CTXN1, DDX39A, DEF8, DNAAF19, DNAJB1, ELP5, FEZ1, FOXL2, GNB1L, HSPA1B, HSPA1L, HSPA2, IDH3G, IGFBP4, INF2, IQCK, KLC1, KLHL17, LARP1B, NDST1, NOS3, NUP37, NXPE3, PCBP3, PCOLCE2, RAB26, ROPN1L, RSPO1, SEC22C, SEC61A2, SPRING1, SYT11, TBX3, TBXA2R, THBS4, TMC8, TOP1MT, TUBB3, WDR91

Column: mmc4.xlsx-Table_S4-Unnamed_53
Genes (166): ABCF2, ACOT8, ACP3, ACVR1, ALKBH8, ANKDD1A, ANTXR1, AP2A2, AP2M1, AP3M1, ARHGAP10, ARHGAP19, ARHGEF10, ARPP19, ARTN, ATAD5, ATG13, ATG16L2, ATP13A2, BCR, BEGAIN, BRF1, BTN3A2, C1orf198, CAMTA1, CAPN15, CARM1, CC2D1A, CCDC50, CCDC91, CCND1, CD36, CDCA7L, CDIP1, CEL, CHD1L, CHST14, CHST3, CIZ1, COG5, CRK, CYBB, DCAF7, DCTN1, DDAH1, DMAC2, DNAJC30, DNPH1, DPY19L1, DSC2, DYRK2, EHMT2, EIF2S1, EMC10, ENOX2, EXTL3, FAM117A, FAM184A, FAM193B, FBRSL1, FBXO11, FOSL1, FOXN2, FOXP4, GBP4, GMFB, GPRIN1, H1-10, H1-2, H2AZ2, H2BC9, HECTD3, ICOSLG, ID1, INF2, INO80C, JMJD4, KANK2, KDM5C, KLHL2, MAGED2, MAMDC4, MED12, MIMS2, MYL9, NAGA, NDUFAF3, NEDD4L, NEIL2, NFIC, NFIX, NME8, NOL9, NR1D2, NSD1, NXT2, OSGIN1, OSR2, PHLPP1, PITHD1, PKN2, PLEKHH1, PLXNA1, PNPLA2, POLR1F, POU2F1, PPP1R26, PRDM1, PRDM8, PRKCQ, PRR22, PSME3, PTPRE, PYGL, RASA3, RNF19B, RNF7, RNH1, RNMT, RPL14, RPTOR, RRP1B, RTL8A, SAMD1, SBNO2, SEC61A1, SFT2D3, SFXN2, SIN3B, SINHCAF, SLC29A3, SLC35D2, SLC9A8, SMPD1, SMTN, SOX5, SSBP3, STRADB, SYNPO2, TAF1, TAF6, TAPT1, TBCD, TCF4, TMEM63A, TMX3, TONSL, TPD52, TRAK2, TRAPPC9, TRMT44, TSPAN14, UHMK1, UNG, VAPA, WASF2, WBP2, WDR3, WSB2, WWC3, XRCC6, ZBTB18, ZDHHC18, ZNF333, ZNF574, ZNF618

Column: mmc4.xlsx-Table_S4-Unnamed_54
Genes (259): ACBD5, ACOX2, ACSL3, ACTG1, ADA2, ADGRG5, AGFG1, AHCTF1, AIDA, AIFM1, AKAP9, AKIRIN1, ANKEF1, ANKRD36, ANKRD36B, ANKRD46, ARHGAP30, ARL4A, ASAH1, ASB3, ATF4, ATP13A3, ATRX, AZIN1, B3GALNT2, B3GNT2, BBOF1, BCLAF1, BRCA1, BTBD1, CAMP, CCDC136, CCDC24, CCNC, CCT6A, CD151, CDC42, CDC42EP3, CDC42SE2, CDK5RAP3, CDKN2C, CEBPE, CELF2, CEPT1, CFAP298, CLBA1, CLEC2D, CLK3, COQ6, CPEB4, CSDE1, CSGALNACT2, CTBP1, CTXN1, CUTA, CXCL8, CXCR4, CYP46A1, CYSLTR1, DBR1, DDIT4L, DDX17, DHFR, DHRS1, DNAAF11, DONSON, DPAGT1, DPCD, DPH2, DPP7, DUSP6, DYNC2LI1, DYNLT2B, DYRK1A, DYRK3, ECD, ECT2, EHD1, EIF4H, ERI2, F8A3, FAF1, FAM91A1, FASTK, FBXL17, FBXO7, FCGR2A, GALK2, GALR2, GAS6, GATD1, GET4, GFM2, GPHRB, GTF2I, H2BC18, HAT1, HBS1L, HM13, HNRNPA1, HNRNPM, HSPBP1, HSPD1, IFT38, IFT56, IFT81, IKBIP, IQCK, IRAK1BP1, JAK1, KIAA1143, KLF10, KYAT3, LARP1B, LBR, LMAN1, LMBRD2, LMTK3, LPL, LSM12, LY75, LYZ, MAD2L1BP, MAEA, MANEA, MAPK14, MAPKAP1, MARCHF3, MAT2B, MATR3, MCM7, MCRS1, MDFIC, MED27, MEST, METRNL, MGAT4B, MLC1, MOB4, MOCS2, MRE11, MSMO1, MSRB3, NAMPT, NCAPH2, NEK7, NFAT5, NFE2, NID1, NR2C2, NSF, NUF2, NUP37, NUP50, NUS1, OMD, OTX1, PAK2, PCOLCE2, PDXDC1, PEDS1, PGAM1, PHTF2, PKIB, PNOC, POLR2M, PPFIBP1, PPM1G, PPP2R2D, PPP2R5D, PPP4R2, PPP4R3A, PRIM2, PRKDC, PRMT2, PRPF6, PSMC4, PTPRC, PXMP4, RAB28, RAP1A, RASSF1, RBAK, RBM12, REEP3, RNF11, RNF6, ROPN1L, RPS6KA3, S100A8, S100A9, SAMHD1, SBNO1, SCP2, SEC22C, SETD3, SIKE1, SIRPD, SKP2, SLC22A4, SLC25A24, SLC25A40, SLC2A3, SLC2A6, SLC51A, SLTM, SNAP23, SOX13, SPAG6, SPTLC1, SREK1IP1, SRP9, STK16, STOM, SYPL1, TBC1D23, TCAIM, TCEAL1, TCP1, TCTN1, TCTN3, TFG, TGM3, THAP1, TJP3, TMC8, TMEM170A, TMEM259, TNPO1, TOP1MT, TPM3, TPST2, TRAPPC13, TRAPPC2, TRIM14, TSC22D1, TSPAN32, TUBB6, TUBG1, TVP23B, TVP23C, TWF1, UBL7, UGP2, UQCC1, USP32, USP4, WDR1, WHAMM, YTHDC1, YWHAZ, ZKSCAN1, ZMYND10, ZNF326, ZNF93, ZNG1A, ZRANB2, ZWILCH, ZWINT

Column: mmc4.xlsx-Table_S4-Unnamed_55
Genes (207): ABCA1, ABHD5, ACKR4, ADD1, ADGRL2, ADO, ALOX5, ANKDD1A, ANTXR1, ANTXR2, ANXA2, ARID5B, ATMIN, ATP9B, BABAM2, BBS7, BCAT1, BCL6, BICDL1, BIRC5, BMP4, CALHM6, CALU, CAMK1D, CCDC25, CCDC50, CCL2, CCND1, CCT5, CD164, CD36, CELF2, CENPV, CEP89, CHCHD3, CHST7, CIAO2B, CLIC6, CNR1, COX10, CRTAP, CSF1R, CSNK2A2, CYBB, CYBRD1, CYFIP2, CYP2S1, DCTN6, DEXI, DLGAP4, DPAGT1, DPP3, DUSP18, E2F5, EDEM1, EI24, ELAPOR2, ELOVL1, ENOX2, EOMES, EPAS1, EPDR1, EPM2A, ERLEC1, FAM117B, FAM222A, FAM78A, FAM89B, FGFRL1, FHL2, FLOT1, FMOD, FOXF2, FUOM, FURIN, GABBR2, GALC, GDE1, GINS2, GLB1, GLDC, GLIPR1, GLTP, GNB5, GNG7, GOLM1, H1-10, H1-2, H2AC18, H2AC20, H2BC12, H3C3, HECTD3, HEYL, HNRNPDL, HSD17B11, IFITM2, IGSF6, IKZF4, IQGAP2, JAZF1, KGD4, KIR2DL3, LCP1, LIAT1, LY86, MALT1, MAN2A1, MAPK1, MEF2C, METTL15, MGRN1, MSC, MTURN, MYADM, MYD88, MYH9, MYL9, MYO1E, NCBP1, NCK2, NEDD4L, NFIX, NPTX1, NREP, PAICS, PALLD, PARD6G, PCDH20, PDLIM7, PGRMC1, PIP4K2C, PKIB, PLA2G4A, PNKD, POPDC1, PPARG, PPIB, PPM1H, PPP1R14C, PPP2R5A, PRDM1, PRKCB, PRPF18, PTP4A1, PUDP, PURB, RAB38, RAB7A, RANBP9, REEP5, RELL2, RHOBTB3, RNLS, RPL23A, RPL6, RPS6KA2, RRM2, SASH3, SATB2, SAYSD1, SCRN1, SEMA3A, SERINC3, SETBP1, SH3GL1, SHISAL1, SIGMAR1, SIX4, SLC15A4, SLC35C1, SLC35D4, SLC37A2, SLC38A1, SLC39A4, SNX3, SORT1, ST7, STARD3NL, STMN3, STX6, STYX, SUCNR1, TACC1, TBL1X, TDP1, TESC, TIMM17B, TIPARP, TIPE1, TMEM117, TMEM121B, TMEM97, TMTC1, TPK1, TRIM35, TRMT10A, TRPM4, UBE2D4, UPF2, VOPP1, WIPI1, WWC1, XYLT1, ZMYND11, ZNF25, ZNF468

Column: mmc4.xlsx-Table_S4-Unnamed_56
Genes (67): ACTA2, AK2, ALDH1A1, ALKAL1, ANKRD46, ANKRD55, ANXA3, ANXA8L1, AQP11, ASB3, BRMS1L, C3AR1, CCL23, CCN2, CD38, CD82, CEBPE, CEP41, CHPF, COL24A1, CXCR4, CYP11A1, DEFA4, DEFB1, ETV5, FARSA, GATA2, GBP4, HLA-DRA, IL4I1, KDELR3, LDHD, MESP1, MLLT11, MSRB3, NSD1, NUP37, OSM, PANK1, PCOLCE2, PCSK4, PIPOX, PLAAT4, POLR2J2, PRG2, RHEX, RNF11, S1PR3, SLC11A1, SLC22A4, SLC44A2, SLC51A, SMC1B, SORCS2, SULT2B1, SYCE2, SYTL4, TECR, TGM4, TLCD3B, TOP1MT, TRIM46, TVP23C, VAC14, VASN, VCX, ZNF670

Column: mmc4.xlsx-Table_S4-Unnamed_57
Genes (141): ACKR4, ACSL4, ACTR8, ADORA3, AFTPH, AGPAT5, AK4, ALOX5, ALOX5AP, ANAPC1, ANKDD1A, ANTXR2, ARHGEF3, ARL1, ARNT, BCL6, BLNK, BLOC1S5, BRWD1, CACNA2D3, CALHM6, CAPZA1, CCL2, CD164, CD300A, CD36, CGNL1, CHI3L1, COPS7A, CSTF3, CYBB, CYP1B1, DBNDD2, DENND6A, DEPDC1B, DNAJA2, DNAJC18, ELL2, EOMES, EPAS1, EPHB1, ERMP1, ERO1A, ETNK1, EXT2, FGR, FLVCR2, FMOD, FOXO1, FRMD3, FYTTD1, GIMAP8, GNG7, GNPNAT1, GPR137B, GPR180, HAVCR2, HPSE, HSD11B1, IFT52, IL6R, IQGAP2, IRAK2, ITGAM, ITGB7, JAZF1, KLHL6, KMO, KPNA3, LRATD2, LRRC17, LRRC58, LYPLA1, MAFB, MANEA, MEF2C, MEX3C, MLKL, MMGT1, MT1G, MT1X, MYCBP, NCF1, NEDD4L, NFE2, NPTN, NPTX1, NREP, NT5E, NUPR1, PALLD, PCDH20, PCED1B, PCLAF, PDCD6IP, PEX19, PHACTR2, PIGN, PLEKHA4, PLEKHH1, PLXNB1, PM20D2, PRAM1, PRDM1, PTPRC, RAB11FIP2, RAB22A, RABGAP1L, RAD23B, REEP5, RPL32, S100A8, SAMSN1, SCRN1, SELENOS, SERPINI1, SLC2A3, SLC2A6, SLC37A2, SLC38A1, SLC39A11, SLC43A2, SLC51A, SNAP23, SNX4, SNX5, STX11, STX17, SUCNR1, SUMO2, TAF9B, TFAM, THBD, THOC3, TMED5, TMEM45A, TMX1, TYW3, UBE2J1, VAMP4, VKORC1L1

Column: mmc4.xlsx-Table_S4-Unnamed_58
Genes (20): ANKRD46, ARRDC4, BRMS1L, CAMKV, CCDC15, CNNM2, COL24A1, KHDRBS3, KLHL28, LEF1, MLC1, NRG4, NUP37, PDPN, PHF7, PLEKHB2, SCG2, SPRING1, STMN3, ZMYND10

Column: mmc4.xlsx-Table_S4-Unnamed_59
Genes (113): ACKR4, ACOT11, ADAP2, ADORA3, AFF2, AMY2A, ARID5B, ARMH1, ATP9B, BMP4, CACNA1E, CACNA2D3, CALHM6, CARS2, CD300A, CDA, CDS1, CGNL1, CSF1R, CX3CR1, CYBB, CYP46A1, DDIT4L, DEPTOR, DHRS3, DMRT2, DNAJC21, EMC7, EPAS1, EPHB1, EPN1, FAM162A, FAR2, FCGR1A, FLI1, FRMD3, FYB1, FZD6, GADD45A, GAPT, GHRL, GNG7, GP9, GPA33, GPSM3, HK3, ICA1, IL18RAP, INKA1, KIR2DL3, KMO, LEPROT, LPXN, LRATD2, LRRC17, MATN2, MLF2, MOXD1, MXI1, MYO18A, MYOZ1, NAP1L1, NCF2, NDUFAF3, OFD1, PACS1, PALLD, PCDH20, PCTP, PCYT2, PDE4D, PDE7B, PKIB, PLA2G15, PLXDC2, PM20D2, PRDM1, PRKX, PTGS1, PTPRO, RAB6A, REV3L, RFTN1, RGS18, RHEB, ROPN1L, RPL27A, RPLP1, S100A8, S100P, SALL4, SAMSN1, SBDS, SEMA3A, SEMA6A, SERPINI1, SETBP1, SLC2A3, SLITRK5, SNAP23, SORL1, SPNS3, SUCNR1, TGM5, TIMP2, TNFAIP1, TSHZ1, TUBA4A, UBASH3B, VPS35L, VPS50, VSIG4, WIPF1

Column: mmc4.xlsx-Table_S4-Unnamed_60
Genes (90): ACOX2, AHNAK2, ANKRD46, APOA1, APOE, AQP3, ASGR2, ATG4D, BAHCC1, BRMS1L, C3AR1, CCL3L1, CCL3L3, CD82, CD9, CERS1, CHPF, CNR1, CTTN, CTXN1, CXCL8, CXCR4, DCANP1, DMAC1, DMWD, DRC10, ENO2, ETV5, F3, FARSA, FBLN1, FERMT2, FLOT1, G0S2, GABBR2, GARRE1, GGT7, GPR3, H2BC11, H2BC21, H3C8, H4C8, HLA-DRA, HSD11B1, HSPBP1, IER3, IL2RB, INHBE, KCNF1, KDELR3, KHDRBS3, MCUB, MYBPHL, NAT14, NOD2, NUP37, OSBP2, OSM, PBX4, PEX39, PLAU, PLAUR, PNMA6A, PRR7, PTGDS, RAB18, RHPN2, RNF19B, SEC22C, SERPINH1, SLC7A2, SNAP25, SPIB, SPSB1, STAR, STK32C, TET1, TIPE3, TMEM64, TNF, TNFRSF12A, TPST1, TRIM9, TSPAN6, TYMP, UCN2, VASN, ZC3H12A, ZCCHC24, ZNF641

Column: mmc4.xlsx-Table_S4-Unnamed_61
Genes (90): ABHD17B, ACKR4, ADD3, AFF2, AFTPH, ALDH7A1, AMY2A, ANXA4, ARID5B, ARTN, ATP6V1C2, AUH, BANK1, CACNA1E, CAMK2B, CAP2, CCL23, CD84, CDS1, CDS2, CGNL1, CLSTN2, CNR1, CPS1, DHRS3, FAM174A, FAM174B, FYTTD1, FZD6, GPA33, GPR160, HLA-DRA, HOXA5, HOXA9, IRAG2, KIR2DL3, KLHL3, LAMP1, LPAR5, LRRC17, LRRC3B, MAP1B, MEF2D, MT2A, MUC1, MYOZ1, NCALD, NMNAT3, NPAS1, NR2C1, NT5DC3, NXT2, OFD1, PACS1, PALLD, PCDH20, PDE7B, PHYH, PM20D2, PRKCI, PRSS12, RABGAP1L, RBKS, RFX8, RPLP1, RUBCNL, SEC23B, SEL1L3, SEMA3A, SERPINB2, SERPINI2, SGIP1, SIAE, SLPI, SNAP23, SNX10, SOBP, ST7, STARD3NL, SUMF1, SYNPO2, TDRD7, TEC, TGM5, TLCD5, TMOD1, TSC22D1, UGT3A2, WDR49, YIPF5

Column: mmc4.xlsx-Table_S4-Unnamed_62
Genes (74): ADGRG5, AKIRIN1, ANKRD46, ATXN2L, BRMS1L, C3AR1, CCDC15, CCL2, CD14, CD55, CDA, CEBPE, CERS1, CHPF, CNNM2, CXCL8, CYBB, DLX3, DOK2, ENG, FGFRL1, GALR2, GATA2, HK3, HM13, HP, HSD11B1, HSH2D, IGFBP4, IL1RN, IL27RA, LRRC45, LST1, MCEMP1, METRN, MRAS, MYO19, NCAPH2, NCF1, NDST1, NFE2, NFKBIB, NLRP12, NOD2, NUP37, OAF, ORAI1, PLEC, PNMA6A, PRAM1, PYROXD2, RAB18, RFLNB, RGS14, RHEX, RSPO1, S100P, SAMD1, SASH3, SEC22C, SEPTIN3, SH2D2A, SLC7A2, SORCS2, SPRING1, TGFBR1, TLE3, TMEM64, TNFSF14, TOP1MT, TSPAN14, UBTD1, VASN, VCX

Column: mmc4.xlsx-Table_S4-Unnamed_63
Genes (105): ACKR4, ACOX2, ADA2, ADAP2, ADORA3, ALOX5, ALOX5AP, AOC1, ARHGAP25, ARHGEF3, ARID5B, ATP6V1D, BLNK, CALHM6, CCDC9B, CCL2, CD300C, CD36, CD53, CLIC6, CNRIP1, CSF1R, CX3CR1, CYBB, CYP1B1, DUSP4, EPAS1, FGD3, FMOD, FNIP2, FTH1, GABBR2, GAPT, GAS7, GLIPR1, GPNMB, GPR137B, HAVCR2, HEBP1, HIPK2, HMOX1, HOXA10, HSD11B1, IL18RAP, ITGAM, ITGB7, JAZF1, KIR2DL3, KMO, LPXN, LRATD2, LRRC17, LTB, LY96, MAFB, MAP7, MMD, MRAP2, MRPL24, MTURN, MYO1E, MYOZ1, NCK2, NPTX1, NQO1, NT5E, OSGIN1, PALLD, PANX2, PCDH20, PCED1B, PDE7B, PLA2G4A, PLEKHA4, PLEKHO1, PLXDC2, PPARG, PPP1R13B, PRDM1, PYROXD2, RAB3C, RASAL3, RGS2, RNASE6, RPS6KA2, SALL4, SAMSN1, SEMA3A, SEMA6A, SERPINI1, SETBP1, SLC15A3, SLC16A5, SLC25A34, SLC2A3, SLC2A6, SLC37A2, SLC43A2, SLC7A7, ST3GAL6, SUCNR1, TBXAS1, TNFRSF14, UST, WIPI1
